Paper: PMC9103043
Gene lists read by software from the paper's tables and supplementary files (Rummagene). Names were converted to human gene symbols, whatever the organism studied; row order is not kept.

Column: 13293_2022_433_MOESM2_ESM.xlsx-Sheet1-Unnamed_3
Caption: 853 and **2**  Additional file 2. List of transcripts significantly associated with dam at Benjamini & Hochberg (BH-) adjusted p-values < 0.05 for mRNA and < 0.10 for miRNA (shaded grey)
Genes (471): ABCB8 ABCC8 ABHD10 ABHD4 ABITRAM ABL2 ABRAXAS1 ACAT1 ACOT13 ACTBL2 ACTG2 ACTN4 ACTR1A ACVR1 ADAMTS16 ADAMTS17 ADCY2 ADO ADORA1 ADRA1A AFAP1L2 AGBL3 AHI1 AHNAK ALDH2 AMOTL1 AMPD1 AMZ2 ANAPC10 ANAPC13 ANKRD28 ANTXR1 AP4S1 APLN APMAP AQP9 ARF4 ARG2 ARHGEF6 ARL10 ARPC5L ARPP19 ASPH ATP5MG ATP8A1 B3GALT2 BAG3 BCL9L BCORL1 BHLHE22 BICD2 BLCAP BMPR1B BPIFA1 BRAF BUB3 BUD31 C1QTNF6 CA3 CALCOCO1 CAMK2D CAMSAP2 CAPN2 CASQ2 CCDC125 CCDC167 CCNB1IP1 CCSER1 CCT8 CD1D CDAN1 CDC26 CDC50A CDH1 CDH9 CDK2AP1 CDRT4 CDS1 CELF2 CERS6 CFLAR CHMP3 CHST10 CITED2 CLEC16A CLIP4 CMC2 CMTM6 CNOT4 CORO2B COX7A1 COX7A2 CRAT CREM CRLF3 CRYAA CSMD1 CTBS CTSK CYBRD1 DBI DCP1A DCTN4 DDX39B DHRS7C DLG2 DLGAP4 DNAJB11 DNAJC8 DPH5 DPP4 DPYSL2 DSPP DUSP11 DUSP16 EAF1 ECHDC2 EFCAB11 EGFL6 EGFLAM EHBP1L1 EHD1 EIF4A2 ELAVL3 ELF4 ELOVL5 ELP3 EMC7 ENDOD1 ENG ENPP2 EPHX1 ERRFI1 EXOC6 F2RL2 FABP4 FAH FAM120B FAM20B FAM20C FAM222A FANCG FASN FBXO22 FBXO6 FEM1A FHIT FJX1 FOXN1 FOXP1 FUBP1 GALT GHRL GMDS GNAS GOLIM4 GOLPH3L GPC4 GPC6 GPCPD1 GSAP GSTM3 GTF2H5 GTF3A GULP1 GUSB GYS1 HEBP1 HEMK1 HEPACAM HERPUD1 HEYL HHATL HLCS HMGA2 HMGN3 HNRNPC HSPA5 HSPA8 HUS1 IFNGR1 IFRD1 IGBP1 IGF2 IL3RA INPP5E INTS3 ITGA9 JPT1 KANSL2 KBTBD3 KCNQ1 KCNQ5 KHDC4 KIDINS220 KIFBP KIRREL1 KLF12 KLF13 KLF6 KLHL20 KLHL36 KMT2E LARGE1 LDLR LEPR LGALS7 LMO7 LOXL2 LRP1 LRP2BP LRP6 LRRC32 LRRC3B MAGEF1 MAP3K2 MAP3K7CL MAPK9 MAPRE1 MCEE MCF2L2 MED6 METTL23 METTL6 MEX3B MFHAS1 MIEN1 MKI67 MLEC MLF1 MORN4 MOSPD1 MRAP MRPL18 MRPL42 MRPS10 MRPS30 MT-ND3 MT-ND6 MTCL2 MTURN MUSK MYCT1 MYH7 MYH7B MYL3 MYL6B MYL7 MYOZ2 N4BP3 NAMPT NANOS1 NBEA NCBP3 NCOA1 NECTIN1 NECTIN3 NFIB NFYA NFYB NGFR NID1 NKAIN1 NPC2 NRIP1 NT5DC3 NUDT7 NVL NXN OGFRL1 OSER1 OXR1 PABPC4 PADI2 PALLD PANK2 PCDH9 PCGF2 PCMT1 PDAP1 PDE4D PDE7B PDK3 PDLIM3 PGK1 PHF5A PIEZO2 PKNOX2 PLGRKT PLPP3 PLS3 PM20D2 POLB POLR2A POPDC3 PPA1 PPARGC1A PPIF PPP1CC PPP1R11 PPP1R18 PPP1R3A PPP1R3C PPP1R9A PRDX3 PRKG1 PSAP PSMA6 PSMB5 PSMC4 PTGES PTGES3 PTGIS PTPN4 PTPRE PWWP3B RAB2A RABGGTB RAD51D RALGAPA1 RALGPS1 RAMP3 RBBP9 RCSD1 RELN RETREG1 RIMS1 RNFT2 RPGR RPL31 RPS12 RPS4X RRH RRM2 RTN4 RTN4R RXRB RYBP RYR2 SAMD12 SAMM50 SCARB2 SCD5 SCRIB SDHD SEL1L3 SELENOK SEM1 SEMA3A SEMA6B SESN3 SF3B6 SGCD SGCE SGCZ SHISAL1 SIK3 SKA2 SKP1 SLC16A14 SLC16A6 SLC19A1 SLC25A3 SLC25A44 SLC31A1 SLC3A1 SLC9A7 SMAD2 SMAD4 SMARCB1 SMNDC1 SMPX SNRNP70 SNRPN SNTB1 SNX6 SOAT1 SOD1 SON SOX6 SPARCL1 SPIN3 SPRY3 SRP19 SRR SRSF3 SSR3 ST3GAL2 ST3GAL3 ST8SIA6 STAU1 STRAP STX17 STX2 SUMO4 SVOP SYNJ2BP SYPL2 TAF1D TCF15 TEAD1 TENM3 TET3 TEX14 TFPI2 TGM3 TGOLN2 THRA THRSP THSD4 THSD7B TIA1 TIGD2 TIMP2 TMBIM4 TMEM165 TMEM167A TMEM170B TMEM182 TMEM184C TMEM230 TMEM233 TMEM255A TMEM63A TMTC2 TNFRSF1B TNRC6B TOMM20 TPP1 TRAK1 TRNT1 TSLIG3A TSPYL5 TTC38 TWSG1 TXNDC15 UBE2G1 UBE2M UBE2T UCHL3 UGCG UNC5CL VASH1 VCAM1 VCAN VHL XBP1 XIRP2 XXYLT1 YIPF7 ZAR1 ZBTB20 ZBTB25 ZBTB5 ZBTB7C ZDHHC24 ZDHHC5 ZFHX3 ZFYVE1 ZKSCAN2 ZMIZ2 ZNF24 ZNF33B ZNF366 ZNF438 ZNF451 ZNF644 ZNF770 ZNF827 ZNRF1 ZRANB3

Column: 13293_2022_433_MOESM3_ESM.xlsx-Sheet1-Unnamed_3
Caption: 85**3**  Additional file 3. List of transcripts significantly associated with fetal weight at Benjamini & Hochberg (BH-) adjusted p-values < 0.05 for mRNA and < 0.10 for miRNA (shaded grey)
Genes (206): ABCA6 ACAT2 ACBD3 ADAM23 ADAMTS16 ADCYAP1R1 ADGRL2 AGBL1 AHI1 AKR1B1 AKT3 ALCAM ALDH2 ALDH4A1 AMOTL1 ANGPTL1 AP3M2 APLF ARG2 ARHGAP42 AUH BRAF BROX C1GALT1 CADM1 CASQ1 CDH11 CDK7 CEP162 CFH CHCHD5 CHIC2 CHRNA3 CLDN12 CMC1 CORO2B CPNE8 CRAT CYP20A1 CYYR1 DBI DDAH1 DDX10 DHCR24 DHCR7 DHX40 DKK2 DOK5 EFNB1 EGLN1 EHD1 ELK4 EPHA7 ERG ETV1 FAM135A FAM171B FASN FBXL3 FDFT1 FDPS FLRT3 FMR1 FOXP1 FXYD2 GHR GJA1 GPALPP1 GPD1 GPR137C GULP1 GYS1 HERC4 HIVEP2 HNRNPU HSPB6 IGF1R IGF2BP2 IGSF3 INVS ITPRID2 KAT6B KAZN KCNT2 KIF27 KLF12 KLHL2 KLHL42 KY LATS1 LDLR LEPR LGI2 LGMN LIMS1 LRIG3 LRRC58 LZTS1 MAML2 MAP3K2 MDM4 METTL25 MLEC MMAB MSI2 NANOS1 NBEA NCOA2 NECTIN1 NEU3 NFAT5 NFIA NKAIN1 NMRK2 NOTCH2 NSD3 NT5DC2 P2RX5 PDGFC PDK1 PDK4 PELI1 PEX1 PGAM2 PKNOX2 PLCL1 PLPPR4 PLSCR4 PLXDC2 PM20D2 PNKD PPARGC1A PPP3CA PRNP PRRC2C PRRX1 PRXL2B PSMB3 PTDSS1 PYGO1 RAB3GAP2 RANGRF RAPGEF4 RASA2 RASGEF1A RASGRP1 RASSF5 RASSF8 RBPJ RET RETREG1 RICTOR RIMKLB RNF13 RNF157 RNF19A RSF1 RTF1 SCD SCN7A SEMA3D SEMA6B SF3B1 SFPQ SHPRH SLC30A6 SLC35A1 SLC35F5 SLC38A2 SMAD9 SNX2 SP3 SPAG9 SREBF2 STAG1 STAU2 STEAP2 STRA6 STRN SYPL2 TAOK1 TEAD4 TENM1 THRSP TIA1 TLCD4 TMEM163 TNFRSF11B TNPO1 TNRC6A TNRC6B TRPS1 TTLL11 TUBA1B TUBB2B TUT7 UHRF2 USP2 VASH1 WDR48 XIAP ZBTB41 ZBTB7C ZNF462 ZNF521 ZNF572

Column: 13293_2022_433_MOESM1_ESM.xlsx-Sheet1-Unnamed_3
Caption: The abundance of **1**  Additional file 1. List of transcripts significantly associated with sex at Benjamini & Hochberg (BH-) adjusted p-values < 0.05 for mRNA and < 0.10 for miRNA (shaded grey)
Genes (7): ANKS1B ANOS1 FUNDC1 KDM6A SLC9A7 SPIN3 TXLNG

Column: 13293_2022_433_MOESM4_ESM.xlsx-Sheet1-Unnamed_4
Caption: A total of 12,622 mRNA-eQTL corresponding to **4**  Additional file 4. The top 1000 mRNA-eQTL revealed by genome-wide association analyses of miRNA expression values. SNP_IDs and significant associated mRNAs are shown with NegLog10 of p-values and mapping positions. Reported as cis-eQTL when the distance between SNPs and transcripts is < 1 Mb
Genes (48): ABCA13 ACOX3 AHNAK ANKRD60 ARHGAP24 CASQ2 CLPB DCAF16 DCAF7 DCTN3 DHTKD1 DPH3 FOXK2 GLRX5 IGF2 KLHL8 LIMK1 MED10 METAP1 MOGAT2 MRPL22 NSDHL P4HA3 PEMT PFKP PLA2G10 PLXNA4 PMM1 PXDN RAE1 RBBP9 RNF169 RNF17 RPL19 RTN3 SCMH1 SDF2 SFRP1 SGCA SGCG SLBP SLC5A10 SPHKAP STK32A STXBP1 TOLLIP TXN WDR45B
